Paper: PMC11225255
Source: Rummagene, which extracts columns of genes from supplementary tables. Genes are given as human symbols even where the study used another organism, and not in the table's order.

Column: 12916_2024_3478_MOESM1_ESM.pdf-5-Set_earc
Genes (10): RPS17 RPS25 RPS13 RPS20 RPS19 RPS21 RPS23 RPS15 RPS18 RPS24
